Paper: PMC7583246
Gene lists read by software from the paper's tables and supplementary files (Rummagene). Names were converted to human gene symbols, whatever the organism studied; row order is not kept.

Column: 41598_2020_75199_MOESM1_ESM.docx-0-Symbol
Caption: used principal component analysis (PCA), and results confirmed a reliable distribution (see Supplementary Fig. **S1**)  Supplementary Information
Genes (31): PPTC7 NAA25 TCHP ACAD10 CUX2 RPL6 MAPKAPK5 CCDC63 SH2B3 HECTD4 MYL2 TMEM116 TRPV4 TRAFD1 PTPN11 C12orf76 OAS2 OAS3 HVCN1 IFT81 PHETA1 SDS ATXN2 DTX1 ERP29 GIT2 ANKRD13A OAS1 BRAP RPH3A ALDH2

Column: 41598_2020_Article_75199.nxml--Gene
Caption: quantile–quantile (Q-Q) p values suggested only a few systematic sources of spurious associations (Fig. **2**)  Loci significantly associated with both excessive alcohol consumption and γ-GTALDH2ACAD10BRAPHECTD4PTPN11NAA25TRAFD1RPH3ARPL6CUX2MYL2CCDC63ATXN2TMEM116MAPKAPK5SH2B3ERP29IFT81
Genes (18): SH2B3 MAPKAPK5 RPH3A TRAFD1 BRAP ERP29 TMEM116 CUX2 ATXN2 RPL6 PTPN11 ACAD10 HECTD4 CCDC63 ALDH2 IFT81 NAA25 MYL2
